Paper: PMC13589705
Source: Rummagene, which extracts columns of genes from supplementary tables. Genes are given as human symbols even where the study used another organism, and not in the table's order.

Column: v1.xml-Table_1-Subcluster_0
Genes (8): COLEC12 DTNA ERBIN GFAP MAOB RFX4 SORBS1 TPST1

Column: v1.xml-Table_1-Subcluster_1
Genes (10): AQP4 ASPH BMPR1B COLEC12 ENTREP1 ERBIN PLSCR4 SLCO1C1 SMAD1 STK3

Column: v1.xml-Table_1-Subcluster_2
Genes (10): AQP4 CLU CRISPLD1 ENTREP1 NFIA OSMR PLSCR4 PRKG1 SLCO1C1 TMTC2

Column: v1.xml-Table_1-Subcluster_3
Genes (9): ASPH CADM1 NRP1 PCDH9 PREX2 PSD3 SLCO1C1 TENM2 TMTC2

Column: v1.xml-Table_1-Subcluster_4
Genes (10): ACSS3 ADCY2 CNTNAP3B DTNA ERBIN GPCPD1 LMO3 MGST1 RHOBTB3 SLC14A1

Column: v1.xml-Table_1-Subcluster_5
Genes (9): ADGRV1 DNAH7 GABRB1 GPM6A LMO3 NCKAP5 NRG3 NRXN1 PCDH9

Column: v1.xml-Table_1-Subcluster_6
Genes (10): AQP4 ATP1B2 CADM1 F3 IRAG1 NRP1 PCDH9 PMP2 PREX2 SLCO1C1

Column: 12031_2026_2603_MOESM9_ESM.xlsx-Table_S1-Unnamed_6
Genes (23): ALDH1A1 ANO5 ASPH C3orf70 CACHD1 CADM1 CTNNA2 ENTREP1 LRRC3B MAP3K5 MED12L NRP1 NRXN1 PCDH9 PHACTR3 PLSCR4 PREX2 PSD3 SLC4A4 SLCO1C1 TENM2 TMEM164 TMTC2

Column: 12031_2026_2603_MOESM9_ESM.xlsx-Table_S1-Unnamed_9
Genes (32): ADCY2 ADGRV1 AHCYL1 ARHGAP24 ASB3 ASPH BCKDHB CNTN1 CRB1 DNAH7 FARP1 GABRB1 GPM6A LMO3 LRP1B MGAT4C NCKAP5 NFIA NKAIN3 NRG3 NRXN1 OSBPL11 PCDH9 PLSCR4 PREX2 RGS20 RYR3 SLC1A3 SOX6 WWC1 ZMAT1 ZNF518A
